Paper: PMC8242583
Gene lists read by software from the paper's tables and supplementary files (Rummagene). Names were converted to human gene symbols, whatever the organism studied; row order is not kept.

Column: fbioe-09-681501.nxml--Abbreviation
Caption: factor (CTGF), were observed. The protein name, according to the abbreviation, is described in **Table 2**  The representative extracellular matrix proteins and growth factors among the identified secreted moleculesFN1COL1A1COL6A3COL1A2VIMLAMC1LAMB1COL12A1COL3A1COL6A2HSPG2FBN1ECM1ACTN1LAMA1IL6TGFBIVEGFCVEGFATGFB1CTGFPDGFCMST1MEGF8HDGF
Genes (25): COL12A1 COL1A2 VIM TGFBI MST1 COL1A1 COL6A3 LAMC1 PDGFC LAMB1 CCN2 TGFB1 ECM1 ACTN1 COL3A1 COL6A2 MEGF8 IL6 HSPG2 VEGFC VEGFA FN1 LAMA1 FBN1 HDGF
